Paper: PMC4200086
Gene lists read by software from the paper's tables and supplementary files (Rummagene). Names were converted to human gene symbols, whatever the organism studied; row order is not kept.

Column: bjc2014436a.nxml--Biomarkers
Caption: their mean baseline levels, standard deviation (s.d.) and standard error (s.e.) are shown in **Table 1**  BiomarkersIL-13IL-15IL-16IL-18IL-1bIL-1RAIL-1αIL-2IL-25IL-2RAIL-3IL-4IL-5IL-6IL-6RIL-6RbIL-7IL-8INFGINSKLK5KLK7LEPL-FABPLGALS3BPLHLp(a)MBM-CSFMDA-LDLMICAMIFMMP1MMP10MMP2MMP3MMP7MMP9MMP9fMPOMRC2MSLNMST1NCAMNGFNRP1NT-proBNPOLR1OPNPAI-1PAPPAPPAPDGF-BBPGAPGFPLAUPPPRLPRSPSAPYYRANTESRETNS100-A12S100BSAPSCFSCTSERPINB5SHBGSOD1SORT1TBGTgTGF-αTGF-β1TGF-β3THBS1THPOTIE-2TIMP1TMTNCTNF-αTNF-βTNFRl2TNFRTNFRSF6TNFRSF5TNFRSF11t-PATRAILTSHVCAM1VEGFAVEGFBVEGFCVEGFDVEGFR1VEGFR2VEGFR3vWFXCL1
Genes (73): A2M ACE ADIPOQ AFP AGER AGT AREG B2M BDNF BMP6 BRD2 BTC CALB1 CCL1 CCL11 CCL13 CCL16 CCL19 CCL2 CCL20 CCL21 CCL22 CCL23 CCL24 CCL26 CCL3 CCL4 CCL7 CCL8 CCN2 CD40LG CHI3L1 CLEC3B CLU COL15A1 CRP CSF2 CSF3 CTSD CXCL1 CXCL10 CXCL11 CXCL12 CXCL13 CXCL5 CXCL9 EGF EGFR ENG EPO ERBB2 ERBB3 EREG FABP4 FASLG FGF2 FGF4 FN1 GSN HAVCR1 HGF HPN ICAM1 IGFBP1 IGFBP2 IL10 IL11 MET NPHS1 POMC SELE TNFSF13B WFDC2

Column: bjc2014436a.nxml--Biomarkers_1
Genes (69): CCL5 CD40 FABP1 FAS FLT1 FLT4 IL13 IL15 IL18 IL1B IL2 IL3 IL4 IL5 IL6 IL6R IL7 INS KDR KITLG KLK5 KLK7 LEP LGALS3BP MB MICA MIF MMP1 MMP10 MMP2 MMP3 MMP7 MMP9 MPO MRC2 MSLN MST1 NCAM1 NGF NRP1 OLR1 PAPPA PGF PLAU PLOD1 PRL PYY RETN S100B SCT SERPINA7 SERPINB5 SERPINE1 SHBG SOD1 SORT1 SPP1 TEK THBS1 THPO TIMP1 TNC TNFSF10 VCAM1 VEGFA VEGFB VEGFC VEGFD XCL1
